Paper: PMC3487725
Gene lists read by software from the paper's tables and supplementary files (Rummagene). Names were converted to human gene symbols, whatever the organism studied; row order is not kept.

Column: pone.0045232.s002.docx-0-ID_Gene; pone.0045232.s001.doc-0-ID_Gene
Caption: the genotypes and their odds ratios (ORs) for association with longevity are shown in **Table S2**  Logistic regression analysis for taste SNPs in long lived subjects. (DOCX)  Click here for additional data file
Genes (20): TAS2R40, TAS2R19, TAS2R42, TAS2R1, TAS2R41, TAS2R38, TAS2R16, TAS2R7, TAS2R46, TAS2R30, TAS2R14, TAS2R20, TAS2R3, TAS2R31, TAS2R4, TAS2R9, TAS2R50, TAS2R39, TAS2R60, TAS2R5
